Paper: PMC12892984
Source: Rummagene, which extracts columns of genes from supplementary tables. Genes are given as human symbols even where the study used another organism, and not in the table's order.

Column: mbio.03441-25-s0008.xlsx-Appendix_Table_2-Aging-Related_Genes_SRGs_Retrieved_from_the_CellAge_Database
Genes (865): AAK1, ABCB1, ABCC6, ABI3, ABI3BP, ACER2, ACKR1, ACLY, ADCK5, AGO2, AGR2, AGT, AHR, AKAP4, AKR1B1, AKT1, AKT1S1, AKT3, AKTIP, ALDH2, ALDOA, ALKBH3, ALOX15B, ANAPC1, ANLN, ANXA5, APEX1, AR, ARF1, ARG2, ARID1A, ARID1B, ARID3A, ARID4B, ARPC1B, ARRB1, ASAH1, ASF1A, ASPH, ASXL2, ATF3, ATF6, ATF7IP, ATG10, ATG12, ATG16L1, ATG4D, ATG5, ATG7, ATM, ATP6V0A2, ATP6V0C, ATR, ATRAID, ATRX, ATXN10, AURKA, AURKB, AXL, BAG3, BAP1, BAZ1A, BCL11B, BCL2, BCL2L1, BCL2L2, BCL3, BCL6, BCLAF1, BECN1, BHLHE40, BIN1, BIRC5, BLK, BLVRA, BMI1, BMP4, BMPR2, BMS1, BNIP3L, BRAF, BRCA1, BRD4, BRD7, BRIP1, BTG1, BTG2, BTG3, BUB1, BUB1B, CALR, CAPNS1, CARF, CARM1, CASP2, CAV1, CAVIN1, CBS, CBX5, CBX7, CBX8, CCL2, CCN2, CCN6, CCNA2, CCNB1, CCND1, CCND3, CD28, CD34, CD40LG, CD82, CDC25A, CDC45, CDC6, CDC7, CDCA2, CDCA4, CDH1, CDK1, CDK18, CDK2, CDK2AP1, CDK4, CDK5, CDK5R1, CDK6, CDKN1A, CDKN1B, CDKN1C, CDKN2A, CDKN2AIP, CDKN2B, CEACAM1, CEBPB, CEBPG, CENPA, CHAF1B, CHD5, CHEK1, CHEK2, CHUK, CIP2A, CIT, CKAP2, CKB, CLCA2, CLPP, CLSPN, CLU, CNOT6, CNOT6L, COX5B, CPEB1, CPT1C, CREG1, CRISPLD2, CSNK1A1, CSNK2A1, CTH, CTNNAL1, CTNNB1, CTSB, CTSD, CUL4B, CUX1, CXCL1, CXCR2, CYB5R3, CYBB, CYP26A1, DAO, DDAH2, DDB1, DDB2, DDIT4, DEK, DEPTOR, DGCR8, DHCR24, DHRS2, DHX9, DICER1, DIDO1, DIRAS3, DKC1, DLC1, DMTF1, DNMT1, DNMT3A, DNMT3B, DOT1L, DPP4, DPY30, DTL, DUSP1, DUSP16, DUSP21, DUSP3, DUSP6, DYRK1A, E2F1, E2F3, E2F7, ECT2, EEF1E1, EGFR, EGLN1, EGR2, EHF, EHMT2, EID3, EIF2AK2, EIF2AK3, EIF4E, EIF4EBP1, EIF4G2, ELAVL1, ELOA, ENDOG, ENG, ENO1, ENTPD7, EP300, EPAS1, EPHA3, EPHA5, EPOR, ERBB2, ERCC1, ERRFI1, ERVW-1, ESPL1, ESR1, ESRRB, ETS1, ETS2, ETV6, EWSR1, EZH2, FANCD2, FASN, FASTK, FBXO22, FBXO31, FBXO4, FBXO5, FBXW11, FDPS, FERMT1, FERMT2, FGF21, FGFR1, FGFR2, FGFR3, FIS1, FLT1, FNTB, FOS, FOXA1, FOXD1, FOXM1, FOXO1, FOXO3, FOXO4, FOXP1, FOXP3, FOXQ1, FSCN1, FXN, FXR1, G6PD, GADD45G, GAPDH, GATA4, GDF15, GEMIN2, GGCT, GJA1, GKN1, GLI1, GMNN, GMPS, GNG11, GNMT, GPC3, GRIK2, GRK4, GRK6, GRN, GRPR, GRSF1, GSK3A, GSK3B, GTSE1, HAS1, HAUS4, HBP1, HDAC1, HDAC2, HDAC3, HDAC4, HDAC7, HELLS, HEPACAM, HIF1A, HIPK2, HIRA, HIVEP1, HJURP, HK3, HMGA1, HMGA2, HMGB1, HMGB2, HMGB3, HMGCR, HNRNPA1, HNRNPA3, HNRNPAB, HNRNPC, HNRNPD, HOPX, HOXA9, HRAS, HS2ST1, HSF1, HSP90AA1, HSP90AB1, HSPA1A, HSPA2, HSPA5, HSPA9, HSPB1, HTRA1, HYOU1, ID1, IFI16, IFNG, IGFBP1, IGFBP3, IGFBP5, IGFBP7, IKBKG, IL1A, IL1R1, IL1RN, IL24, IL6, ILF3, ILK, IMMT, INCENP, ING1, ING2, ING5, INPP4B, IRAK4, IRF1, IRF3, IRF5, IRF7, ITGB3, ITGB4, ITPK1, ITPKB, ITPR1, ITPR2, ITPR3, ITSN2, JAK2, JPT1, JUN, JUNB, KAT5, KCNA1, KCNJ12, KDM1A, KDM2B, KDM4A, KDM4C, KDM5B, KDM6B, KDR, KEAP1, KIF11, KIF20A, KIF2C, KIFC1, KL, KLF4, KNDC1, KRT19, KSR2, LAMP2, LATS1, LATS2, LAYN, LBR, LCN2, LEO1, LGALS3, LIMA1, LIMK1, LIN52, LIN54, LIN9, LMNA, LMNB1, LOX, LOXL2, LPAR1, LPAR3, LRRK2, LY6D, MAD1L1, MAD2L1, MAEL, MAF, MAGEA2, MAGOHB, MAP2K1, MAP2K2, MAP2K3, MAP2K6, MAP2K7, MAP3K14, MAP3K5, MAP3K6, MAP3K7, MAP4K1, MAPK1, MAPK12, MAPK14, MAPK9, MAPKAPK5, MARCHF5, MARCKS, MAST1, MATK, MAVS, MCAM, MCL1, MCM3AP, MCM7, MCRS1, MCU, MDC1, MDH1, MDK, MDM2, MDP1, ME1, ME2, MECP2, MED12, MEF2A, MEIS2, MEN1, MEOX1, MET, METTL14, MIF, MINK1, MITF, MKRN1, MME, MMP7, MMP9, MNX1, MOB3A, MORC3, MORF4L1, MOS, MRTFA, MRTFB, MSN, MST1, MT1G, MTDH, MTHFD2, MTOR, MUC4, MUS81, MVK, MVP, MXD4, MYBBP1A, MYBL2, MYC, MYCN, MYD88, MYLK, NACC1, NADK, NAMPT, NANOG, NBN, NBR1, NCAPG2, NCAPH2, NDRG1, NDST2, NEDD4, NEK1, NEK2, NEK4, NEK6, NEK9, NF1, NF2, NFE2L2, NFKB2, NFKBIA, NHEJ1, NINJ1, NIPA2, NLK, NLRX1, NOLC1, NOTCH1, NOTCH3, NOX1, NOX4, NPM1, NQO1, NR1H2, NR2E1, NRAS, NRF1, NRSN2, NSUN2, NTN4, NUAK1, NUAK2, NUDT5, NUTF2, OGG1, OGT, OPA1, ORAI1, ORC1, OTX2, OXTR, P2RY14, P3H1, PAK2, PAK4, PAPSS2, PARK7, PARP1, PATZ1, PAX8, PBRM1, PCGF2, PDCD10, PDCD11, PDCD4, PDGFB, PDIK1L, PDPK1, PDZD2, PEA15, PEBP1, PELP1, PES1, PEX19, PGR, PHB1, PHB2, PHGDH, PI4KB, PIK3C2A, PIK3CA, PIK3R5, PIM1, PIN1, PINK1, PINX1, PIR, PITX1, PLA2G2A, PLA2R1, PLD2, PLK1, PML, PMVK, PNPT1, PON1, POT1, POU3F1, POU5F1, PPARG, PPARGC1A, PPIB, PPM1B, PPM1D, PPP1R13B, PPP2R1A, PPP2R5A, PRKAA2, PRKCD, PRKCH, PRKD1, PRKD2, PRKDC, PRKN, PRMT1, PRMT6, PRODH, PROX1, PRPF19, PSMA2, PSMA5, PSMB1, PSMB5, PSMD14, PTEN, PTGS2, PTK2, PTPN1, PTPN6, PTTG1, PURB, PYGL, RACGAP1, RACK1, RAD21, RAD23B, RAD51C, RAF1, RAN, RANBP9, RAP1GAP, RAPGEF4, RARB, RASSF1, RASSF4, RASSF5, RB1, RBBP4, RBL1, RBL2, RBM38, RBM39, RBP1, RBP2, RBPJ, RBX1, RCC1, RECK, RECQL4, RELA, RELB, RHOA, RNASEH2A, RNASEH2B, RNASEL, ROMO1, RPL11, RPS14, RPS6KB1, RPS9, RPTOR, RRAD, RRAS2, RRM1, RRM2, RRM2B, RRP8, RTN4, RUNX1, RUVBL2, S100A6, SALL1, SAMHD1, SAT2, SDC1, SELENBP1, SELENOH, SENP1, SENP7, SERPINB2, SERPINE1, SETD1A, SFN, SFRP1, SGK1, SIAH1, SIK1, SIN3B, SIRT1, SIRT2, SIRT3, SIRT6, SIRT7, SIX1, SIX6, SKP2, SLC13A3, SLC16A7, SLC25A5, SLC31A2, SLC52A1, SLC5A2, SMAD1, SMAD2, SMAD3, SMAD5, SMAD6, SMARCA2, SMARCA4, SMARCB1, SMARCD1, SMC1A, SMC2, SMG1, SMURF2, SNAI1, SOCS1, SOD1, SOD2, SORBS2, SOX1, SOX2, SOX4, SOX5, SP1, SPAG9, SPARC, SPHK1, SPI1, SPIN1, SPOP, SRC, SREBF1, SRF, SRSF1, SRSF2, SRSF3, SSX2, STAG2, STAT1, STAT3, STAT5A, STAT5B, STAT6, STIM1, STK32C, STK4, STK40, STN1, STUB1, SUMO2, SUMO3, SUPT5H, SUV39H1, SUZ12, SYK, SYT1, SYT7, TACC3, TAGLN, TBK1, TBPL1, TBX2, TBX3, TEAD1, TEAD4, TERF2, TERT, TFDP1, TFG, TGFB1I1, TGFB2, TGFBI, TGFBR1, TGFBR2, THRB, TIGAR, TIMELESS, TLR10, TLR2, TLR3, TLR4, TLR8, TMEM9B, TNFSF13, TNFSF15, TOM1, TOP1, TOP3A, TOPBP1, TP53, TP53BP1, TP53BP2, TP53I3, TP53INP1, TP63, TPP1, TPR, TPX2, TRA2B, TRDMT1, TRIM28, TRPM7, TRPM8, TRRAP, TSC22D1, TTK, TWIST1, TWIST2, TXN, TXNIP, TYK2, TYMS, UBE2C, UBE2I, UBE2N, UBE2V1, UBE2V2, UBE3A, UBTD1, UHRF1, ULK3, USP1, USP28, UTP6, VCAN, VDR, VEGFA, VENTX, WEE1, WIF1, WIPI1, WNT16, WNT2, WNT5A, WNT7B, WRN, WSB1, WT1, WWP1, XAF1, XIAP, XPC, XPO1, YAP1, YBX1, YEATS4, YPEL3, YWHAB, YWHAZ, YY1, ZCCHC10, ZDHHC3, ZEB1, ZFP36, ZFX, ZMAT3, ZMPSTE24, ZMYND11, ZNF148, ZNF207, ZNF217

Column: mbio.03441-25-s0009.xlsx-Appendix_Table_3-Unnamed_2
Genes (518): ABCA1, ACKR1, ACP2, ACP5, ACTC1, ACTG2, ADA2, ADAM8, ADAMDEC1, ADAMTS1, ADAMTS8, ADAP2, ADARB1, ADGRF5, ADIRF, ADM, ADRA1B, ADSS1, AIF1, AIF1L, ALDH1B1, ALOX5, ANK3, ANKRD33, ANO1, ANPEP, AOC3, APBB1IP, APOC1, APOE, AQP1, AQP9, ARHGAP30, ASPN, ATF5, ATOH8, ATP1A2, ATP8B2, BAMBI, BCAT1, BTK, C1QA, C1QB, C1QC, C1QTNF7, C1orf162, C2, C3orf70, C5AR1, CA2, CALD1, CAMK2G, CAP2, CAPG, CARTPT, CASQ2, CAV1, CAV2, CAVIN3, CCDC146, CCDC3, CCL13, CCL18, CCL19, CCL2, CCL23, CCL3, CCL4, CCL8, CCR1, CD14, CD151, CD163, CD209, CD300A, CD33, CD36, CD37, CD4, CD48, CD53, CD68, CD83, CD84, CD86, CDC50B, CDH13, CDO1, CEBPA, CEMIP, CFD, CHST13, CHSY3, CKMT2, CLDN23, CLEC5A, CMTM7, CNDP2, CNN1, COL14A1, COL16A1, COL18A1, COL21A1, COL4A5, COL8A1, COLEC12, CORO1A, COXFA4L3, CPA3, CPE, CPED1, CPVL, CPXM2, CREG1, CRIM1, CRIP2, CRISPLD1, CRYAB, CSF1R, CSK, CSPG4, CSRP1, CSRP2, CST6, CSTB, CTSB, CTSC, CTSD, CTSG, CTSK, CTSL, CTSS, CTSZ, CXCL10, CXCL16, CXCL8, CXCR4, CYBA, CYBB, CYFIP2, CYP1B1, CYP27A1, CYTH4, CYTIP, CYTL1, DAB2, DACT1, DACT3, DCSTAMP, DHRS9, DKK3, DOCK2, DRAM1, DSTN, DUSP26, DYSF, ECM2, EFEMP1, EFHD1, EFHD2, EMILIN2, ENAH, EPB41L3, EPSTI1, EVI2B, EXT1, FABP4, FAM180A, FBLN5, FBP1, FBXO32, FCER1G, FCGRT, FCN1, FERMT2, FERMT3, FGR, FHL1, FHL5, FIBIN, FILIP1L, FLNA, FLNC, FLVCR2, FMOD, FOLR2, FOXC1, FPR3, FRZB, FUCA1, FXYD1, FYB1, FYCO1, GAL, GAS6, GEM, GJA1, GLA, GM2A, GMFG, GMIP, GNA15, GPR137B, GPR183, GPSM3, GPX1, GREM1, GRN, GSTM3, HACD1, HAMP, HAVCR2, HCK, HCLS1, HCST, HEY2, HEYL, HK2, HK3, HLA-B, HLA-DMA, HLA-DMB, HLA-DRB3, HMOX1, HPCAL1, HS3ST2, HSPA2, HSPA6, HSPB6, HSPB7, HSPB8, IBSP, ID3, IFI30, IGFBP6, IGSF6, IL10RA, IL1B, IL1RN, IL4I1, INPP5A, IRAK1, IRF8, ITGA10, ITGA11, ITGA8, ITGAM, ITGB2, JAM3, JPH2, KANK1, KANK2, KCNA5, KCNAB1, KCNK17, KCNMB1, KCTD10, KLHL42, KYNU, LACTB, LAMA5, LAPTM5, LAYN, LCP1, LCP2, LDOC1, LEFTY2, LFNG, LGALS9, LGMN, LGR6, LHFPL2, LHFPL6, LILRA3, LILRB3, LIMCH1, LIMS2, LIPA, LMCD1, LMO3, LMOD1, LPL, LPP, LPXN, LTBP2, LTBP4, LY86, LY96, LYN, MAFB, MAOB, MAP1B, MAP3K20, MAPK13, MAPKAPK3, MARCO, MCOLN1, MCUB, ME2, MFAP4, MFNG, MFSD1, MFSD12, MGAT1, MKX, MMD, MMP12, MMP7, MMP9, MPP1, MPRIP, MRAP2, MRGPRF, MS4A6A, MSRB3, MT1G, MTMR11, MTURN, MXRA7, MYH10, MYH11, MYL9, MYLIP, MYLK, MYO1D, MYO1G, MYOM1, NABP1, NAP1L3, NCALD, NCEH1, NCKAP1, NCKAP1L, NEXN, NFIX, NIBAN1, NOX4, NPL, NPNT, NPTX2, NR1H3, NRIP3, NRROS, NXPH3, OAF, OAS2, OGN, OLR1, OMD, OSCAR, PALLD, PAM, PARM1, PARVB, PARVG, PCDH20, PCDH7, PDE5A, PDE8B, PDGFD, PDLIM3, PFN2, PGD, PGM5, PHGDH, PID1, PILRA, PKD2, PLA2G15, PLA2G7, PLAU, PLAUR, PLBD1, PLD3, PLEK, PLEKHO2, PLIN2, PLN, PLS3, PLSCR4, PLTP, PMEPA1, PPARG, PPP1R14A, PPP1R3C, PPP2R2B, PRELP, PRKCB, PRRT2, PRSS35, PRUNE2, PTGDS, PTGIS, PTPN6, PYCARD, RAB23, RAC2, RAMP1, RARRES1, RASL11B, RASL12, REEP1, RENBP, RERG, RGCC, RGS1, RGS5, RHBDF2, RNASE1, RNASET2, S100A8, SAT1, SBSPON, SCARA3, SCARB1, SCD, SCRG1, SDCBP, SDS, SEL1L3, SERPINF1, SFRP1, SGCA, SGCE, SGK1, SH3BGRL3, SHC4, SHROOM3, SIRPA, SLA, SLAMF8, SLAMF9, SLC11A1, SLC14A1, SLC15A3, SLC16A10, SLC16A3, SLC1A3, SLC22A3, SLC24A3, SLC25A23, SLC25A4, SLC2A3, SLC2A5, SLC31A2, SLC39A8, SLCO2A1, SLCO2B1, SLMAP, SMARCD3, SMOC2, SMPDL3A, SMTN, SNX10, SOD2, SORBS1, SORBS2, SOST, SPARC, SPARCL1, SPEG, SPI1, SPINT2, SPP1, SPTBN1, SQSTM1, SRGN, SSPN, STAB1, STK38L, STXBP2, SVIL, SYNC, SYNM, TACC2, TBXAS1, TCEA3, TCEAL2, TCIRG1, TCN2, TDO2, TENT5B, TGFB1I1, THUMPD2, TMC6, TMEM119, TMEM130, TMEM47, TMEM51, TMIGD3, TNFRSF1B, TNFRSF21, TNFSF13B, TPM1, TPM2, TPP1, TPSB2, TREM2, TRPV2, TTYH3, TYMP, TYROBP, UBASH3B, UCP2, VAMP8, VASN, VCL, VIPR2, VMO1, VNN1, VSIG4, WAS, WFDC1, WFS1, YAP1, ZBTB16, ZNF385A, ZNF385D

Column: mbio.03441-25-s0010.xlsx-Appendix_Table_4-Top_10_Genes_Ranked_by_MCC_MNC_Degree_Closeness_Radiality_and_EPC_Along_with_Eight_Hub_Genes_Identified_by_Intersection
Genes (11): CAV1, CCL2, CTSB, CTSD, CYBB, MMP7, MMP9, NOX4, PPARG, SOD2, SPI1

Column: mbio.03441-25-s0010.xlsx-Appendix_Table_4-Unnamed_4
Genes (8): CAV1, CCL2, CTSB, CYBB, MMP9, NOX4, PPARG, SOD2
